Source: Rummagene, which extracts columns of genes from supplementary tables. Genes are given as human symbols even where the study used another organism, and not in the table's order.

Genes (399): TARDBP, MBD2, SUB1, H4C1, TCF7L2, CHEK2, NOD1, E2F1, HSBP1, VAPB, TYMS, PAXX, GPIHBP1, UBE2E1, NCOA3, UBA3, EZH2, ADD2, TNNI2, PEX19, CCND3, EFNB2, ORC1, HSPB6, HYPK, CACNA1S, APLF, PIM1, CDC16, CSN1S1, DNAJC24, PRLR, CDKN1A, ACTR8, HCN1, PHYH, NUP98, KCNE3, KIT, SHC1, SF3B1, CTDP1, CSTB, NFKBIA, PTGES3, PPP1R11, PPARGC1A, CGB3, ATG2A, CD4, XRCC4, HNRNPF, CDT1, CBS, ESR1, IBSP, SOS1, BCL2, CDC26, UGDH, NUMB, ITGA2B, FLNA, CD3G, FXN, ZNF106, MAP2K4, CBY1, RPS6KB1, ESRRB, SLC9A1, SP1, EIF4EBP1, CHCHD5, WAS, PTBP1, FERMT2, FUS, ITGB2, PADI4, YAP1, CIAPIN1, CD247, SNUPN, ANAPC5, SNW1, EZR, SNN, NFATC2, KDM5A, LMNA, EPB41, NFATC1, DOT1L, CD69, NHERF1, ANAPC4, NKD2, ATF7IP, PKIA, CD3E, NUP153, SRC, LAT, RPA1, ATG9A, GAP43, FOXC2, ATG4B, HTN3, EWSR1, STON2, UBQLN2, CDC34, AR, ACP3, APC, SRPRA, PPARG, H1-0, SDC4, NUPR2, DLL4, SEPTIN4, KNG1, TK1, INIP, VDR, CAMP, XPC, RYBP, FBLIM1, TIRAP, DSG1, ADRM1, HRAS, PPP5C, CCL28, SQSTM1, AFF4, ANAPC2, PGR, WBP4, FHOD1, MCFD2, ERBB2, MX1, SMAD4, RELA, DDIT3, ATP7A, AHCTF1, IKBKG, RAD18, SNRNP70, HSPA5, NUPR1, EP300, RAD52, ZAP70, UPF2, MZF1, WEE1, SNX18, DDX3X, FZR1, EIF4EBP2, SSB, H2AC4, CALR, PAWR, ATMIN, C1R, PAK4, SUMO1, LTF, NOLC1, TDG, GSK3B, TAF6, ALOX15, BCL2L1, ASCL1, CD3D, CRK, KHSRP, TAP2, WRN, KNL1, PAX6, MYOM1, TNPO1, SNCB, RPS6KA1, ANXA1, FERMT3, PTHLH, SERPINE1, FBXO5, PPP1R12A, GRB14, CDKN2A, TRAPPC4, FNTA, WIPF1, XRCC5, SMPD1, PDX1, ESR2, TAF4, RPLP1, KCNE1, BECN1, ZNF274, SLC4A1, TP53, RPL4, KISS1, SNCA, FOS, ADD1, PDLIM3, BLNK, ATXN3, KRIT1, APOC2, PQBP1, HDAC1, PTMA, CD79B, CITED2, HSD17B1, PAGE4, S100A5, DDX23, PIP4K2B, TCIM, RPLP2, PAX5, GOPC, PPP1R15A, KLF1, S100B, RTN4, HIF1A, EMD, RB1, DCLRE1C, CDC27, ANAPC15, SULT1A3, MAX, CFTR, NEUROG1, KCNAB1, PRC1, AXIN1, NEIL1, CDKN1C, CD79A, NR3C2, PAX8, TAP1, PSEN1, SNX9, PLG, SPRR2E, APP, CCNB1, SUFU, BRCA1, NR3C1, STMN1, UBE2Z, IVL, PCLAF, NLGN3, CCL21, DAXX, ATG13, PTTG1, CREBBP, STATH, NOTCH1, TTN, ADORA2A, NDC80, NABP2, ING4, STING1, CUTA, SF3B6, RAF1, TUBA1B, NCK1, DFFA, STAMBP, CDC37, SLC22A17, GLI3, SMAD1, CDK2AP1, TMSB4X, ZFYVE9, HNRNPA2B1, SPP1, CCL26, PIK3R1, MECP2, HMGN2, FMR1, MYC, POLR2A, RAD51, CRADD, HMGA2, L1CAM, FBXO4, NEDD4L, IRF3, SURF6, CDC20, NKX3-1, AHR, NPM1, IYD, COX17, TOP1, PPP3CA, PRDM2, TCAP, VHL, STK3, JAG1, SNCG, PNPO, CDC25C, ACHE, NCOA2, RPA2, CCL11, PTN, LDLR, BID, PCP4, POLD2, PITPNA, CDKN1B, PRPF4, PRKAR2A, ZNF593, PAGE5, CAST, MCM2, MAP2K7, ILF2, STAT6, BMPR1A, SMAD2, LGALS3, DDX4, BASP1, APEX1, PPP1R2, NPPB, CTNNB1, RXRA, COL7A1, PIAS2, PRNP, UAP1, SOST, DNM1L, XIAP, CCNH, CDC23, NPPA, USP7, PEX5, POU2F1, RAD23A, BRCA2, XRCC6, FEN1, LOX, NCBP2, NMNAT1, CHCHD4, MBP, SRSF1, SECISBP2, GHR, HMGB1, EDC3, TOB1, DCLRE1B, H2BC11, UBA2, ANAPC7
Column: pcbi.1009911.s012.xlsx-Sheet1-Unnamed_1
Caption: **S5 Table**  List of mutation-intolerant (n = 34) and mutation-tolerant (n = 533) disordered regions (IDRs) identified in this study.For each IDR, the table lists the DisProt identifier, name of the gene encoding for the IDP, length of the disordered region, and the annotation of disorder function, interaction partner, structural state, and structural transition of the IDR, when available in the DisProt database. Further, we report the number of “pathogenic” (ClinVar database) and “population” (gnomAD database) mutations that are located in each IDR, followed by the diseases associated with the germline pathogenic mutations affecting the IDR.(XLSX)  Click here for additional data file

Genes (43): PLK1, STON2, CALR, OSBP, AXIN1, EIF4EBP2, CDKN1B, NFKBIA, PPP1R8, SQSTM1, APC, ATG13, CFTR, CDKN1C, IBSP, GGA1, BECN1, EIF4EBP1, SPP1, XRCC5, NCOA2, RELA, CDKN1A, PPARGC1A, ADAM10, SLBP, CDT1, SF1, PTGES3, TP73, NFATC1, HSPA5, TP53, RPS6KB1, PAWR, RB1, PDX1, PPP1R12A, XPA, PCLAF, LDLR, DCLRE1B, APP
Column: pcbi.1009911.s015.xlsx-unique_motif_ELMid_pair_goterms-Unnamed_2
Caption: All data that are used and generated in this study are made available through **S1**  List of UniProt feature "motif" (n = 68) in disordered regions (IDRs) that were found in the Eukaryotic Linear Motif (ELM) resource.Out of 561 intrinsically disordered proteins (IDPs) studied in this work, 143 proteins had at least one short linear motif (total count = 237) according to the UniProt database (referred to as UniProt feature: “motif”). 68 out of these 237 UniProt-annotated motifs are recorded in the ELM resource, where they are grouped into different “ELM types” based on their function. For each of these 68 motifs, the table lists the UniProt feature description, UniProt identifier, gene name, ELM accession, identifier, type, and the start/end position of the motif as recorded in ELM. Additionally, we report the Gene Ontology terms for each motif as available in the ELM resource. The possible ELM types are: LIG—ligand sites, DOC—docking sites, TRG—subcellular targeting sites, DEG—degradation sites, and MOD—PTM sites. The proportion of motifs in different ELM types and GO terms are shown in S6 Fig.(XLSX)  Click here for additional data file

Genes (540): SAE1, PAGE5, PSEN1, MTSS1, GAB2, APOC2, AMBRA1, NCBP1, DKK1, KCNE1, CCNB1, EIF1, HYPK, FOXA2, PPARG, ATG16L1, DCLRE1C, SRP19, PSMD4, DNM1L, DDX4, NFE2L2, RPLP1, ERBB2, NOLC1, SRSF1, ZAP70, PDX1, AHR, BRCA2, ITGA2B, GRB14, KCNE3, STAMBP, PLK1, APEX1, STON2, PPARGC1A, ILF2, ATG13, PAX5, KISS1, CD79A, NMNAT1, WRN, KDM5A, NEDD4L, SPRR2E, CSN1S1, UBE2Z, RHEB, FERMT2, FXN, APP, RAD18, EZH2, CDC26, XPA, KNG1, PRPF19, NKD2, PRKAR2A, NKX3-1, MYC, WBP4, ATP7A, SEM1, TOB1, CHMP3, CDK2AP1, ATG9A, RELA, SOST, SEC13, SLC9A1, PADI4, EIF4EBP2, CCND3, CIAPIN1, H4C1, SMPD1, SP1, CD247, NOTCH1, MSL3, SLC4A1, CDKN1C, KHDRBS1, RXRA, SSB, SURF6, SFTPD, FOXO1, HTRA2, ZNF593, NUPR2, TNRC6C, MX1, CBS, PQBP1, CDC16, NUPR1, S100A5, FBXO4, CDKN1B, SNRNP70, CD69, SPTA1, EP300, BID, ANAPC4, HMGA1, CAMP, PITPNA, ADD1, PCP4, CARMIL1, GSK3B, SPP1, CGB3, ZNF274, NDC80, GMNN, EFNB2, STAT1, ANAPC2, IVL, BLNK, NR3C2, KCNAB1, MSL1, ESRRB, KITLG, HNRNPA2B1, TMSB4X, AR, MAX, FIS1, MAPK10, INHBA, PIK3R1, PPP1R12A, PAWR, BCL2, SERPINE1, CACNA1S, CUTA, MBP, CD3D, VPS25, RYBP, CDC27, ACTR8, RBBP7, PTN, SNX9, PCLAF, NHERF1, VAMP2, NEDD8, E2F1, TAF4, CETN2, PTTG1, S100B, AGO2, UBE2G2, ADORA2A, ERP44, UBQLN2, RBX1, NLRP1, COPS5, RAN, PPP5C, NR1I2, ESR1, PRDM2, SULT1A3, EPB41, SEPTIN4, RAD51, UROD, TAP1, CREBBP, CDC6, UBA3, GLI3, BCL2L1, IRF5, SDC4, RAD52, RTN4, WIPF1, CDK9, CAST, LCK, CCL21, NCOA2, RB1, AFF4, HSD17B1, NEIL1, EIF4A3, TRAPPC4, TYMS, ASCL1, FGF2, TPT1, BUB1B, STMN1, PPP1R2, BECN1, PEX19, MAP2K7, VDR, DLL4, OSBP, XIAP, CDT1, NUP153, TOP1, PTHLH, PPP1R15A, CCL28, TCAP, GAP43, CFTR, HMGB1, PRNP, WEE1, SUFU, SORT1, AHCTF1, SUMO1, HBEGF, SNN, EZR, SECISBP2, SQSTM1, NLGN3, FHOD1, RPLP2, ANAPC7, HNRNPF, SOD1, APC, FBXO5, FOXO4, PKIA, COX17, SF1, SMAD4, SNCB, PTMA, HSBP1, C1R, HIF1A, COL2A1, HSPA5, ETF1, NCF1, TAP2, PDLIM3, RPA2, HCN1, FERMT3, SLC25A24, MAPRE1, SNX18, GHR, ITGB1BP1, RAF1, H2BC11, FKBP5, PTPN7, SNCA, EME1, UGDH, FNTA, TARDBP, GTF2E1, RPL24, CD4, NFATC2, CSTB, NPPA, TP53, PAXX, YAP1, ALOX15, LAT, FEN1, HSPB6, HNRNPA1, NABP2, NFKBIA, TUBA1B, NCK1, RORC, ANAPC5, ATXN3, WAS, ADAM10, TTN, INSM1, ADRM1, BRD4, CBY1, CHCHD4, CTNNB1, PAGE4, CDC25C, ANAPC15, STING1, NCOA3, PRPF4, MLLT3, MEF2A, CALR, HDAC1, DFFA, ITGB2, SUB1, NOD1, SNRPA, GADD45A, CDC20, SRC, H2AC4, PAX6, ACP3, CRYAB, TIRAP, UBE2W, CXCR4, ORC1, DIABLO, CITED2, CD3E, ADD2, FMR1, MCFD2, BMPR1A, CCND1, EIF4EBP1, RAB11FIP2, SLC22A17, GOPC, ATF7IP, RAP2A, CHCHD5, TCIM, STK3, PTGES3, H1-0, CCNT1, EMD, EIF1AX, DDX23, CASK, DAXX, SMAD3, SLBP, SULT2B1, MYOM1, CDKN1A, DCLRE1B, NUP98, SRPRA, BBC3, U2AF1, XRCC5, NCBP2, KHSRP, XRCC4, CTDP1, INIP, KNL1, TP73, FBLIM1, SNW1, FOXC2, SMG5, CHEK2, PIP4K2B, CDKN2A, TNK2, USP7, ELK4, ATG2A, POLD2, HMGA2, CD3G, UPF2, UBA2, IRF3, FCAR, CCL1, COL7A1, KLF1, IBSP, SNRPD3, RALA, BRCA1, MAP2K6, PPP3CA, LGALS3, STAT2, TNNI2, ATG3, CDC34, PGR, PEX5, ITGB1, KDM5B, IYD, RPS6KA1, L1CAM, DOT1L, LDLR, CCL11, PDE5A, APLF, RPA1, FZR1, TNPO1, JAG1, MBD2, NXF1, ETS1, STATH, AXIN1, TDG, XRCC6, HRAS, CDC37, ING4, CCNH, NFATC1, KIT, GSTA1, LTF, TNNI3, ANAPC16, PPP1R11, SMG7, SNCG, PLG, VHL, TCF7L2, ANXA1, CRADD, POLR2A, HMGN2, UBE2E1, FLNA, TK1, EGFR, EWSR1, EDC3, KRIT1, ESR2, PPP1R8, ZFYVE9, MZF1, NPM1, IKBKG, HARS1, FGF13, PRC1, AKT2, IGFBP6, ATG4B, PAX8, KMT2A, MDM2, RPS6KB1, CRK, ATMIN, PTBP1, CCL26, GPIHBP1, SF3B6, ACHE, SMAD1, TRIAP1, FUS, PAK4, RAD23A, CDC23, CREB1, NR3C1, MAP2K4, XPC, FOS, FCHO2, CCNE1, DSG1, PIM1, LOX, SHC1, NPPB, CD79B, TAF6, GATM, PIAS2, DNAJC24, POU2F1, MCM2, PRLR, PNPO, BASP1, PHYH, HNRNPM, SMAD2, SNUPN, RPL4, STAT6, DDIT3, DDX19B, MECP2, FCER1G, SOS1, NEUROG1, ITGB3, TGFBR2, KLF4, CAD, ZNF106, CASC3, SF3B1, GGA1, HTN3, VAPB, LMNA, PPP3R1, NR1H4, TCERG1, UAP1
Column: pcbi.1009911.s011.xlsx-Sheet1-Unnamed_1
Caption: **S4 Table**  The frequency counts and ratio of amino acid substituting missense mutations and silent synonymous mutations in disordered regions.The table also reports the DisProt identifier for each disordered region (IDR), the gene encoding for the protein with the corresponding IDR, and the length of each IDR. An IDR with n_miss/n_syn < 1.0 harbors a lower frequency of missense mutations than synonymous mutations and an IDR with n_mis/n_syn > 1.0 harbors a higher frequency of missense mutations than synonymous mutations. Distributions of n_mis/n_syn for IDRs of different lengths are shown in Fig 3 (main text) and S7 Fig (supplemental).(XLSX)  Click here for additional data file

Genes (105): NEUROG1, S100B, PPP3R1, PAX5, CRADD, CD3D, VAPB, MAX, STMN1, ZNF274, EDC3, LMNA, MSL3, NFATC1, RTN4, NLRP1, EWSR1, CD247, EIF1AX, SHC1, UBQLN2, SMAD3, ASCL1, KDM5B, CHCHD5, PAX6, DDIT3, NKD2, HNRNPA1, CHEK2, UHRF1, TNK2, WIPF1, LDLR, SNUPN, CD79B, PDE5A, FMR1, NUMB, U2AF1, HNRNPA2B1, FHOD1, SMG5, GGA1, CREB1, MAPRE1, LCK, CSTB, CDK9, GAP43, DFFA, NEDD4L, CD3E, CASK, RAD23A, BRD4, ALOX15, ZAP70, EZH2, PCP4, HBEGF, EGFR, WEE1, USP7, FLNA, SFTPD, SOST, MAPK10, MTSS1, SNX18, FERMT2, SRC, TPT1, PIP4K2B, ATXN3, FBXO5, PLG, FCER1G, WAS, PTBP1, CRK, EZR, LTF, PAK4, TRIAP1, COX17, RAB11FIP2, CD3G, TP73, SLC25A24, PAX8, S100A5, VAMP2, EMD, AKT2, CD79A, NOLC1, COL2A1, KHSRP, IGFBP6, EP300, TAF4, XRCC6, ILF2, GSK3B
Column: pcbi.1009911.s016.xlsx-unique_motif_ELMid_pair_goterms-Unnamed_2
Caption: All data that are used and generated in this study are made available through S1–**S9**  List of UniProt feature "domain" (n = 124) that overlap with disordered regions (IDRs) of 105 intrinsically disordered proteins.For each domain, the table lists the UniProt feature description (UniProt feature: domain), UniProt identifier, gene name, DisProt identifier for the protein, start/end of the disordered regions that overlap with the domain, categories of IDRs in terms of their function, interaction partners, structural state, and structural transitions (DisProt annotation). Additionally, we report whether a UniProt-annotated domain is present in the Disordered Binding Sites (DIBS) and the Mutual Folding Induced by Binding (MFIB) databases. When a domain is present in these databases, we report the accession of the corresponding entry in the database and the PDB ID reported in these databases, as a form of evidence. 30 out of 124 UniProt-annotated domains have been determined to have the “disorder” structural state and undergo “disorder to order” structural transition, according to DisProt (highlighted in orange). Eleven UniProt-annotated domains, overlapping with IDRs, were also annotated in DIBS and MIFB databases, highlighted in green and yellow, respectively, to being unstructured in isolation but forming structures only upon binding.(XLSX)  Click here for additional data file

Genes (557): IRF5, LOX, PPARGC1A, EIF4EBP2, ATF7IP, ERP44, GADD45A, YAP1, GATM, CGB3, NXF1, APC, NFKBIA, DIABLO, SOST, ESRRB, TCERG1, PLG, PPARG, SNW1, PNPO, PRKAR2A, ATG4B, CACNA1S, CASK, CHEK2, UBA2, ANXA1, GGA1, TDG, CCL21, PTMA, FCHO2, DDX3X, RALA, MLLT3, DDX23, SLC22A17, NCOA2, APP, ZFYVE9, SORT1, COPS5, ESR2, PCP4, UPF2, NEDD4L, UBQLN2, SRC, CREB1, PPP1R15A, GAP43, IBSP, HNF1A, NKX3-1, POLD2, ETS1, CAD, STAT2, EZR, MAPK10, COL2A1, JAG1, NCBP2, TAP2, PQBP1, CDK9, FHOD1, CCND1, UROD, GRB14, FOS, CCL28, PGR, PADI4, NUP98, AFF4, LCK, TUBA1B, PTPN7, MUC1, ATG9A, NKD2, KLF1, PLK1, HNRNPM, HMGN2, TAF4, LTF, SF3B6, LGALS3, NPPB, IYD, MZF1, IGFBP6, RAD51, FXN, STAMBP, SNRPD3, HTN3, NCBP1, CSTB, SMAD1, DNAJC24, CD79B, NCK1, UBE2W, SMAD3, MYOM1, CSN1S1, KITLG, PAX5, HMGA1, CDC37, TP53BP2, SOS1, TCAP, ITGA2B, HIF1A, ABO, PPP3R1, RPL24, ING4, C1R, DDX4, MMP12, ATG2A, EMD, MSL1, NOD1, MEF2A, NCOA3, LDLR, FNTA, SMAD2, SUFU, STAT6, NEUROG1, H2BC11, PRC1, RBX1, MAPRE1, RAD23A, UBE2E1, CDKN1A, E2F1, GOPC, PAGE5, HYPK, KRIT1, TNNI3, KHSRP, EIF1, TPT1, APOC2, FBXO4, DAXX, VAMP2, ATP7A, DNM1L, SUMO1, BBC3, STK3, STON2, POLR2A, UBE2Z, OSBP, TNRC6C, NPPA, ERBB2, ELK4, CCNE1, STING1, NDC80, BASP1, KLF4, SNX9, SOD1, TCF7L2, SEM1, L1CAM, MDM2, NOLC1, CDC23, NLRP1, APLF, IKBKG, MBP, TNPO1, SEPTIN4, PDX1, PPP5C, EZH2, PAXX, FERMT2, XPA, NFATC2, HDAC1, TGFBR2, CCNB1, WEE1, MSL3, SP1, TAP1, SFTPD, SPRR2E, PRPF4, SNUPN, CDC34, CAMP, FKBP5, HTRA2, COX17, KCNAB1, FOXA2, TIRAP, TK1, GLI3, SURF6, ZAP70, RAP2A, AHR, XRCC6, DDX19B, HRAS, CUTA, UAP1, MX1, NCF1, TRAPPC4, IVL, PHYH, PEX5, FOXO1, EP300, MCFD2, ANAPC5, PPP1R8, HSBP1, CDSN, RORC, SRSF1, SECISBP2, WBP4, PDE5A, MICA, RPS6KA1, PAX8, TTN, NPM1, CREBBP, NUP153, PPP1R12A, SLBP, SLC4A1, UBA3, NUPR1, ITGB1, S100A5, MAP2K4, EIF4EBP1, CDKN1B, AMBRA1, DLL4, GPIHBP1, TP73, NLGN3, PAGE4, PAX6, HNRNPA1, RPLP2, NUMB, ILF2, SNCA, AR, RAB11FIP2, PDLIM3, CARMIL1, LMNA, ACTR8, RAN, BRD4, AHCTF1, PTGES3, ZNF106, POU2F1, SNCB, TRPV6, H2AZ2, PPP1R2, CCL1, RBBP7, HBEGF, CHMP3, CCND3, ATG13, RPL4, SQSTM1, FGF2, PAWR, CIAPIN1, SNRNP70, CTDP1, RTN4, VAPB, MAP2K7, KNG1, CDK2AP1, KISS1, CCL11, EME1, PRNP, KCNE3, ITGB3, RAD52, CD69, EPB41, NR3C2, SMAD4, MCM2, FEN1, ANAPC7, UGDH, RPS6KB1, SAE1, MAP2K6, ACHE, INSM1, PTBP1, DCLRE1C, SMG5, VHL, S100B, UHRF1, TAF6, PEX19, CDT1, CCL26, ATXN3, SDC4, ETF1, HSPA5, DOT1L, CDC6, BUB1B, XRCC5, DCLRE1B, KDM5B, RAD18, DFFA, SPTA1, ADAM10, CRK, PSEN1, FMR1, SULT1A3, CFTR, CXCR4, KIT, ZNF593, NHERF1, NR1H4, ANAPC2, SLC25A24, ADD1, CDKN2A, CCNT1, NEDD8, BID, VDR, CCNH, CD247, CRY2, CETN2, FBLIM1, EIF4A3, BCL2L1, ITGB2, WAS, SULT2B1, BLNK, FCAR, PRDM2, HSPB6, NR1I2, PPP3CA, ATG16L1, TCIM, U2AF1, FLNA, LAT, SEC13, BECN1, H1-0, AXIN1, AKT2, SUB1, GAB2, BMPR1A, STAT1, ATG3, ORC1, ADORA2A, KDM5A, CD3E, H4C1, TYMS, NUPR2, GSTA1, SMG7, CD3D, ANAPC16, ADRM1, HNRNPA2B1, COL7A1, PIP4K2B, SRPRA, ANAPC15, MBD2, TP53, SNN, TNNI2, STMN1, HSD17B1, RB1, CAST, SNX18, HMGA2, ITGB1BP1, SRP19, MTSS1, ANAPC4, SPP1, CITED2, EFNB2, TNK2, KNL1, WRN, CD4, NUP133, GMNN, FOXC2, ASCL1, NEIL1, CHCHD4, TMSB4X, CDC20, PITPNA, CRADD, BCL2, SNCG, HMGB1, CBY1, NMNAT1, TOP1, ESR1, ATMIN, USP7, H2AC4, RPA2, CRYAB, PCLAF, RELA, BRCA2, CD79A, FCER1G, CD3G, FZR1, CHCHD5, RHEB, DSG1, STATH, PTN, KHDRBS1, CDC16, CDC27, FBXO5, NR3C1, PKIA, SF1, PRLR, BRCA1, CBS, KMT2A, HARS1, IRF3, PIK3R1, NOTCH1, RXRA, EIF1AX, SLC9A1, MYC, HCN1, EWSR1, PPP1R11, EGFR, FIS1, TARDBP, ACP3, PIM1, RPLP1, WIPF1, SNRPA, FGF13, HNRNPF, TGFB1, SMPD1, SF3B1, PRPF19, GTF2E1, KCNE1, APEX1, CDC25C, DKK1, NFATC1, VPS25, GSK3B, FOXO4, CDC26, FUS, SSB, XIAP, INIP, MECP2, PSMD4, SERPINE1, MAX, TRPV5, RYBP, FERMT3, UBE2G2, PTHLH, NABP2, DDIT3, CASC3, INHBA, PTTG1, AGO2, RAF1, TRIAP1, SHC1, CTNNB1, XPC, XRCC4, RPA1, GHR, TOB1, CALR, NFE2L2, ALOX15, PIAS2, ADD2, CDKN1C, ZNF274, PRB4, PAK4, EDC3
Column: pcbi.1009911.s008.xlsx-Sheet1-Unnamed_2
Caption: **S1 Table**  List of disordered regions (IDR, n = 981) in 561 intrinsically disordered proteins (IDPs) analyzed in this study.For each IDR, the table records the DisProt identifier and UniProtKB identifier for corresponding IDP, name of the gene encoding the IDP, start and end positions and length of the disordered region, and the annotation of function, interaction partner, structural state, and structural transition of the IDR, when available in the DisProt database.(XLSX)  Click here for additional data file

Paper: PMC8942211
